Gene lists read by software from the paper's tables and supplementary files (Rummagene). Names were converted to human gene symbols, whatever the organism studied; row order is not kept.

Genes (2365): A2M AAMP ABAT ABCC4 ABHD11 ABHD12 ABHD2 ACAA1 ACACA ACAD8 ACADSB ACADVL ACAT1 ACAT2 ACKR1 ACLY ACO2 ACP1 ACP3 ACP5 ACSL1 ACSL3 ACSM1 ACSM3 ACTA1 ACTA2 ACTB ACTC1 ACTG1 ACTG2 ACTN1 ACTR2 ACY3 ADAM10 ADAM9 ADAMTS1 ADAMTSL1 ADAR ADD1 ADGRF1 ADH5 ADI1 ADIPOR1 ADIRF ADRM1 AEBP1 AFDN AFF3 AFMID AGR2 AGR3 AGRN AGTRAP AHCY AHNAK AIDA AK2 AKR1A1 AKR7A2 AKT1 ALCAM ALDH1A3 ALDH2 ALDH3A2 ALDH4A1 ALDH6A1 ALDH7A1 ALDH9A1 ALKBH7 ALOX15B AMACR AMD1 AMOTL1 ANAPC11 ANAPC15 ANAPC16 ANAPC5 ANG ANK3 ANKH ANKRD10 ANKRD29 ANKRD37 ANO7 ANPEP ANTXR2 ANXA1 ANXA11 ANXA2 ANXA3 ANXA5 ANXA7 AOC1 AP1B1 AP1M2 AP2M1 AP2S1 AP3D1 APCDD1 APEH APEX1 APH1A APLP2 APMAP APOC1 APOD APOE APOL4 APP APRT AQP1 AQP3 ARCN1 ARF1 ARF3 ARF4 ARF5 ARF6 ARFGAP3 ARFGEF3 ARFIP2 ARG2 ARGLU1 ARHGAP1 ARHGDIA ARHGDIB ARHGEF26 ARL1 ARL6IP1 ARL6IP4 ARL6IP5 ARLN ARMCX3 ARPC1A ARPC1B ARPC2 ARPC3 ARPC4 ARPC5 ARRDC1 ARRDC2 ASAH1 ASRGL1 ASS1 ASTN2 ATF3 ATF4 ATOX1 ATP11A ATP1A1 ATP1B1 ATP1B3 ATP2C1 ATP5F1A ATP5F1B ATP5F1C ATP5F1D ATP5F1E ATP5IF1 ATP5MC1 ATP5MC2 ATP5MC3 ATP5ME ATP5MF ATP5MG ATP5MJ ATP5MK ATP5PB ATP5PD ATP5PF ATP5PO ATP6AP1 ATP6AP2 ATP6V0B ATP6V0D1 ATP6V0E1 ATP6V0E2 ATP6V1E1 ATP6V1F ATP6V1G1 ATP6V1H ATP8B1 ATRAID ATXN10 AUP1 AURKAIP1 AZGP1 AZIN1 B2M B4GALT1 BABAM1 BACE2 BAD BAG1 BAG6 BAIAP2 BANF1 BANK1 BASP1 BBLN BBS4 BCAP29 BCAP31 BCAT2 BCL3 BEX3 BEX4 BGN BHLHE40 BIK BLOC1S1 BLVRB BMPR1B BNIP3 BOLA3 BRD2 BRI3 BRK1 BSG BST2 BTBD6 BTF3 BTG1 BTG2 BUD31 BZW1 C11orf58 C11orf96 C12orf57 C15orf61 C19orf33 C19orf53 C1QA C1QB C1QBP C1QC C1R C1S C1orf116 C1orf122 C1orf21 C2orf72 C3 C5orf15 C6orf62 C7 C8orf33 C8orf82 CAB39 CAB39L CADPS CALCA CALD1 CALM1 CALM2 CALM3 CALR CALU CAMK1 CAMK2N1 CAMKK2 CAMTA1 CANT1 CANX CAP1 CAPG CAPN2 CAPNS1 CAPZB CARTPT CAST CAT CAVIN1 CBLL1 CBR1 CBR3 CBX3 CCDC167 CCDC47 CCDC57 CCDC85B CCDC86 CCK CCL18 CCL19 CCL2 CCL20 CCL21 CCL3 CCL4 CCL4L2 CCL5 CCN1 CCN2 CCNC CCND1 CCNG1 CCNG2 CCNI CCNL2 CCPG1 CCT2 CCT3 CCT4 CCT5 CCT6A CCT7 CCT8 CD14 CD151 CD164 CD177 CD24 CD276 CD320 CD38 CD44 CD46 CD47 CD52 CD59 CD63 CD68 CD74 CD81 CD9 CD99 CDC37 CDC37L1 CDC42 CDC42EP5 CDC50A CDH1 CDK19 CDK2AP2 CDK4 CDK5RAP3 CDKN1A CEBPB CEBPD CENPX CERS2 CERS4 CFAP69 CFB CFD CFL1 CHCHD1 CHCHD10 CHCHD2 CHCHD5 CHD3 CHGA CHI3L1 CHI3L2 CHID1 CHIT1 CHKA CHLSN CHMP2A CHMP3 CHMP5 CHP1 CHPF CHPT1 CHRNA2 CIAO2A CIAO2B CIB1 CIMAP1B CIRBP CISD3 CITED1 CKB CLDN3 CLDN4 CLDN5 CLDN7 CLDN8 CLIC1 CLK1 CLNS1A CLPP CLPTM1L CLSTN1 CLSTN2 CLTA CLTC CLU CMC2 CMPK1 CNBP CNDP2 CNN1 CNN3 CNPY2 CNPY3 COA3 COA4 COG3 COL12A1 COL16A1 COL18A1 COL1A1 COL1A2 COL2A1 COL3A1 COL4A1 COL4A2 COL6A1 COL6A2 COL9A2 COMMD4 COMMD6 COMP COMT COPA COPB1 COPB2 COPE COPG1 COPRS COPS6 COPS9 COPZ1 COQ4 CORO1A CORO1B COTL1 COX14 COX17 COX20 COX4I1 COX5A COX5B COX6A1 COX6B1 COX6C COX7A1 COX7A2 COX7A2L COX7B COX7C COX8A COXFA4 COXFA4L3 CP CPB1 CPD CPE CPED1 CPLX3 CPM CPNE4 CRABP2 CRACR2B CRAT CREB3 CREB3L1 CREB3L4 CRELD2 CRIP1 CRIP2 CRISP3 CRISPLD1 CRISPLD2 CRLS1 CRYAB CRYBG1 CRYL1 CRYM CSDE1 CSGALNACT1 CSKMT CSNK1A1 CSNK1D CSNK1E CSNK2B CSRP1 CSRP2 CST1 CST2 CST3 CST4 CSTB CTBP1 CTDSP1 CTNNA1 CTNNB1 CTNND1 CTSA CTSB CTSD CTSF CTSH CTSK CTSL CTSS CTTN CUEDC2 CUTA CWH43 CX3CL1 CXADR CXCL1 CXCL10 CXCL11 CXCL13 CXCL14 CXCL17 CXCL2 CXCL3 CXCL5 CXCL6 CXCL8 CXCL9 CXCR4 CYB561 CYB561A3 CYB5A CYB5R3 CYBA CYBRD1 CYC1 CYCS CYFIP1 CYP1B1 CYP27A1 CYP3A5 CYP4F8 CYSTM1 CYTH1 DAD1 DAP DAZAP2 DBI DCN DCTN3 DCXR DDAH1 DDB1 DDIT4 DDOST DDR1 DDRGK1 DDT DDX17 DDX24 DDX3X DDX5 DEFB1 DEGS1 DEPP1 DERL2 DES DGCR6L DGUOK DHCR24 DHRS3 DHRS7 DHX15 DMAC1 DMXL1 DNAH5 DNAJA1 DNAJB1 DNAJC10 DNAJC19 DNAJC3 DNAJC4 DNER DNPH1 DPM2 DPM3 DPP4 DPP7 DPY30 DRAP1 DSG2 DSP DSTN DUS1L DUSP1 DUSP2 DUSP23 DUT DYNC1H1 DYNLL1 DYNLL2 DYNLRB1 DYNLT1 EBP ECE1 ECH1 ECHDC2 ECHS1 ECI1 ECI2 EDF1 EEF1A1 EEF1A2 EEF1B2 EEF1D EEF2 EFNA1 EGFL7 EGR1 EI24 EID1 EIF1 EIF1AX EIF2AK1 EIF2B5 EIF2S2 EIF2S3 EIF3A EIF3B EIF3D EIF3E EIF3F EIF3G EIF3H EIF3I EIF3K EIF3L EIF3M EIF4A1 EIF4A2 EIF4B EIF4EBP1 EIF4G1 EIF4G2 EIF4H EIF5 EIF5A EIF6 ELAPOR1 ELF3 ELK4 ELL2 ELN ELOB ELOC ELOVL1 ELOVL5 ELOVL7 EMC10 EMC4 EMC6 EMC7 EMILIN1 EMP1 ENDOD1 ENG ENO1 ENPP5 ENSA ENTPD5 ENTPD6 ENY2 EPAS1 EPCAM EPDR1 EPHX2 EPN1 EPS8L2 ERBB2 ERBB3 ERG ERGIC1 ERGIC3 ERH ERI3 ERLEC1 ERP29 ERP44 ERRFI1 ESD ETFA ETFB ETS2 ETV1 EVL EWSR1 EXOC7 EZR F3 F5 FAAH FAAP20 FABP5 FADS2 FAM110B FAM111A FAM135A FAM162A FAM174B FAM174C FAM177A1 FAM3B FAM3D FAM50A FAM89B FASN FASTK FAT1 FAU FBL FBLN1 FBLN2 FBP1 FBXO25 FBXW5 FCER1G FCGBP FCGRT FDCSP FDFT1 FDPS FECH FHL1 FIS1 FKBP1A FKBP2 FKBP3 FKBP4 FKBP5 FKBP8 FLNA FLNB FLNC FLOT1 FLOT2 FMC1 FMOD FN1 FNTA FOLH1 FOS FOSB FOXA1 FSTL1 FSTL3 FTH1 FTL FUCA1 FUNDC2 FURIN FUS FXYD3 G3BP2 GAA GABARAP GABARAPL2 GABRP GADD45B GADD45G GADD45GIP1 GALNT3 GALNT7 GAMT GANAB GAPDH GAS1 GAS6 GATA2 GCNT1 GCNT2 GCSH GDF11 GDF15 GDI1 GDI2 GFPT1 GFUS GGCT GGT1 GHITM GJB1 GLB1L2 GLG1 GLIPR2 GLMP GLO1 GLRX GLRX2 GLRX5 GLUD1 GLUL GLYATL1 GM2A GMDS GMNN GMPR GNAI2 GNAS GNB1 GNB2 GNG5 GNL3 GNMT GNPTAB GNPTG GOLGA8A GOLGB1 GOLM1 GOLM2 GOLPH3 GOT2 GP2 GPAA1 GPC1 GPI GPNMB GPR108 GPR160 GPS1 GPT2 GPX3 GPX4 GREB1 GRHPR GRINA GRK2 GRN GRSF1 GSN GSPT1 GSR GSTA1 GSTK1 GSTO1 GSTP1 GSTT2B GTF2A2 GTF2H5 GTF2I GTF3A GTF3C1 GTF3C6 GUCY1A1 GUK1 GUSB H1-0 H1-10 H1-2 H2AC25 H2AC6 H2AJ H2AZ1 H2AZ2 H2BC11 H2BC21 H3-3A H3-3B H4C8 HACD2 HADHA HADHB HBA1 HBA2 HBB HCFC1R1 HDAC1 HDGF HDLBP HEBP2 HERC6 HERPUD1 HES1 HES4 HEXA HEXB HGD HID1 HIF1A HIGD1A HIGD2A HINT1 HINT2 HLA-A HLA-B HLA-C HLA-DMA HLA-DMB HLA-DPA1 HLA-DPB1 HLA-DQA1 HLA-DQB1 HLA-DRA HLA-DRB1 HLA-DRB5 HLA-E HLA-F HM13 HMG20B HMGB1 HMGCS1 HMGCS2 HMGN1 HMGN2 HMGN3 HNRNPA0 HNRNPA1 HNRNPA2B1 HNRNPA3 HNRNPAB HNRNPC HNRNPD HNRNPDL HNRNPF HNRNPH1 HNRNPK HNRNPM HNRNPU HOMER2 HOXB13 HP1BP3 HPGD HPN HSBP1 HSD17B12 HSD17B4 HSD17B6 HSP90AA1 HSP90AB1 HSP90B1 HSPA1A HSPA5 HSPA8 HSPA9 HSPB1 HSPB8 HSPD1 HSPE1 HSPG2 HYAL2 HYOU1 IAH1 ICAM1 ID1 ID2 ID3 IDH1 IDH2 IDI1 IER2 IER3 IER3IP1 IFI27 IFI35 IFI44 IFI44L IFI6 IFIT1 IFIT3 IFITM1 IFITM2 IFITM3 IFNGR1 IFNGR2 IFRD2 IFT57 IGF1 IGF1R IGFBP2 IGFBP3 IGFBP4 IGFBP5 IGFBP6 IGFBP7 IGLL5 IKBKB IL17RC IL1R1 IL32 IL7R ILF2 ILF3 ILK IMP3 IMPDH2 ING1 INSIG1 INTS11 IP6K2 IRF1 IRF2BP2 IRF7 IRS2 IRX4 ISCU ISG15 ISG20 ITFG1 ITGA5 ITGAV ITGB1 ITGB2 ITGB5 ITM2B ITM2C IVD JAG1 JCHAIN JPT1 JPT2 JTB JUN JUNB JUND JUP KAT2A KCNC2 KCNMA1 KCNN2 KCNN4 KDELR1 KDELR2 KHDRBS3 KIAA0319L KIF22 KL KLF2 KLF5 KLF6 KLK10 KLK11 KLK2 KLK3 KLK4 KPNB1 KRT10 KRT13 KRT14 KRT15 KRT17 KRT18 KRT19 KRT23 KRT5 KRT7 KRT8 KRTCAP2 KTN1 KXD1 LAGE3 LAMB2 LAMP1 LAMP2 LAMTOR1 LAMTOR2 LAMTOR4 LAMTOR5 LAP3 LAPTM4A LAPTM5 LBH LCN2 LCP1 LDHA LDHB LDLRAD4 LGALS1 LGALS3 LGALS3BP LGMN LIFR LIPA LIPF LITAF LMAN1 LMAN1L LMAN2 LMBR1 LMNA LMOD1 LONP2 LPCAT3 LRATD1 LRBA LRIG1 LRP1 LRP10 LRPAP1 LRRC26 LRRC41 LRRC59 LRRC75A LRRC75B LRRFIP1 LRRFIP2 LSAMP LSM14A LSM3 LSM4 LSM5 LSM7 LTAP1 LTBP3 LTBP4 LTBR LTF LUC7L3 LUM LXN LY6D LY6E LYPLA1 LYPLA2 LYPLAL1 LYZ MACROH2A1 MAD1L1 MAF MAF1 MAFF MAGED1 MAGED2 MAGEF1 MAGEH1 MAGT1 MAL2 MALT1 MANF MAOA MAOB MAP1B MAP1LC3B MAP2K2 MARCHF6 MARCKS MARCKSL1 MAT2A MAZ MB MBOAT2 MCCC2 MCFD2 MCL1 MCRIP1 MCRIP2 MDH1 MDH2 MDK MEA1 MEAF6 MESD MESP1 METRN METTL26 METTL9 MFAP4 MFGE8 MGAT1 MGMT MGP MGST1 MGST2 MGST3 MIA3 MICOS10 MICOS13 MIEN1 MIF MIMS2 MIOS MIPEP MKNK2 MLEC MLF2 MLPH MMAB MMADHC MME MMP2 MMP24OS MMP7 MMP9 MON1B MORF4L1 MORF4L2 MPC2 MPG MPST MPZL2 MRFAP1 MRPL12 MRPL13 MRPL14 MRPL17 MRPL20 MRPL21 MRPL23 MRPL24 MRPL27 MRPL3 MRPL32 MRPL33 MRPL34 MRPL36 MRPL37 MRPL40 MRPL41 MRPL43 MRPL51 MRPL52 MRPL54 MRPL55 MRPL57 MRPS12 MRPS16 MRPS18A MRPS21 MRPS23 MRPS26 MRPS33 MRPS34 MRPS7 MS4A1 MSMB MSMO1 MSRB2 MT-ATP6 MT-CO1 MT-CO2 MT-CO3 MT-CYB MT-ND1 MT-ND2 MT-ND3 MT-ND4 MT-ND4L MT-ND5 MT1A MT1E MT1F MT1G MT1H MT1M MT1X MT2A MTA1 MTARC1 MTCH1 MTERF4 MTHFD2L MTHFS MTLN MTX2 MUC1 MUC12 MUC4 MUC5B MUCL1 MX1 MX2 MXD4 MXRA8 MYBPC1 MYC MYDGF MYH11 MYH9 MYL12A MYL12B MYL2 MYL6 MYL9 MYLK MYO1C MYO6 MZB1 MZT2A MZT2B NAA10 NAA38 NAA60 NAAA NACA NAGLU NAMPT NANS NAP1L1 NAPA NARS1 NAXE NBEAL1 NBL1 NBR1 NCAPD3 NCKAP1 NCOA4 NCOA7 NDFIP1 NDRG1 NDRG2 NDRG3 NDUFA1 NDUFA10 NDUFA11 NDUFA12 NDUFA13 NDUFA2 NDUFA3 NDUFA5 NDUFA6 NDUFA7 NDUFA8 NDUFAB1 NDUFAF3 NDUFAF8 NDUFB1 NDUFB10 NDUFB11 NDUFB2 NDUFB3 NDUFB4 NDUFB5 NDUFB6 NDUFB7 NDUFB8 NDUFB9 NDUFC1 NDUFC2 NDUFS4 NDUFS5 NDUFS6 NDUFS7 NDUFS8 NDUFV1 NDUFV2 NDUFV3 NECAB3 NECTIN2 NEDD4L NEDD8 NEDD9 NEFH NENF NEU1 NFE2L1 NFIB NFKBIA NFKBIZ NHERF1 NHERF2 NHP2 NHSL3 NIBAN1 NICOL1 NIPAL3 NISCH NKX3-1 NME1 NME3 NME4 NMRAL1 NNMT NONO NOP10 NOP53 NPC2 NPDC1 NPM1 NPNT NPR3 NPTN NPY NR2F6 NR4A1 NSA2 NSG1 NSMCE1 NUCB1 NUCB2 NUCKS1 NUCLEOLIN NUDC NUDCD2 NUDT16L1 NUDT4 NUDT8 NUDT9 NUMA1 NUPR1 OAS1 OAS2 OAT OAZ1 OCIAD1 OCIAD2 ODC1 OGA OGT OLFM4 OLFML3 OR51E1 OR51E2 ORM1 ORM2 ORMDL2 OS9 OST4 OSTC OTUB1 OXA1L OXLD1 P3H2 P4HB P4HTM PABPC1 PABPC4 PACSIN2 PAGE4 PAIP2 PAK1IP1 PAPOLA PARK7 PARM1 PARP10 PARP14 PARP9 PAXX PCBD1 PCBP1 PCBP2 PCDH8 PCMT1 PCP4 PCSK1N PCYOX1 PDAP1 PDCD4 PDCD5 PDCD6 PDCD6IP PDE9A PDIA3 PDIA4 PDIA5 PDIA6 PDK4 PDLIM1 PDLIM5 PDLIM7 PDXDC1 PDXK PDZK1IP1 PEBP1 PEBP4 PEMT PER1 PERP PET100 PEX10 PFDN2 PFDN5 PFKL PFN1 PFN2 PGAM1 PGAP6 PGC PGK1 PGLS PGM3 PGRMC1 PGRMC2 PHB1 PHB2 PHGDH PHGR1 PHLDA2 PHPT1 PI15 PI16 PI3 PIEZO1 PIGH PIGR PIGT PIM3 PIN1 PIN4 PIP PITPNA PJA2 PKM PLA2G2A PLA2G7 PLAAT3 PLAAT4 PLAC9 PLAT PLD3 PLEC PLEKHB2 PLEKHH1 PLEKHJ1 PLPP1 PLPP2 PLPP5 PLSCR1 PLTP PLXNB1 PLXNB2 PM20D2 PMEPA1 PMPCB PNKD PNKP PNRC1 PODXL2 POLB POLD2 POLD4 POLR1D POLR2E POLR2F POLR2G POLR2H POLR2I POLR2J POLR2K POLR2L POMGNT1 POMP POSTN PPA1 PPA2 PPCS PPDPF PPIA PPIB PPM1A PPM1B PPP1CA PPP1CB PPP1CC PPP1R14A PPP1R14B PPP1R16A PPP1R1B PPP1R7 PPP2CA PPP2R1A PPP3CA PPT1 PRAC1 PRCP PRDM8 PRDX1 PRDX2 PRDX3 PRDX4 PRDX5 PRDX6 PREB PRELID1 PRELP PRIM2 PRKAR1A PRKCSH PRMT1 PRPF8 PRR13 PRR15L PRR4 PRRC2A PRSS23 PRSS8 PRUNE2 PRXL2A PSAP PSCA PSENEN PSMA1 PSMA2 PSMA3 PSMA4 PSMA5 PSMA7 PSMB1 PSMB2 PSMB3 PSMB4 PSMB5 PSMB6 PSMB7 PSMB8 PSMB9 PSMC1 PSMC4 PSMC5 PSMC6 PSMD13 PSMD2 PSMD3 PSMD7 PSMD8 PSME1 PSME2 PTBP1 PTGDS PTGES3 PTGR1 PTGS2 PTMA PTMS PTN PTOV1 PTP4A1 PTP4A2 PTP4A3 PTPA PTPMT1 PTPN18 PTPRF PTPRM PTPRN2 PTRHD1 PTS PTTG1IP PUF60 PYCR1 PYGB PYURF QDPR RAB11A RAB11B RAB13 RAB18 RAB1A RAB1B RAB25 RAB27A RAB2A RAB3B RAB3D RAB4A RAB5B RAB5C RAB5IF RAB6A RAB7A RABAC1 RABEP2 RABL6 RAC1 RACK1 RAD23A RAD23B RALGAPA2 RALY RAMP1 RAN RANBP1 RANBP2 RARRES1 RARRES2 RASD1 RASSF7 RBBP4 RBBP7 RBCK1 RBIS RBM3 RBM39 RBM47 RBM5 RBM8A RBMX RBPMS RBX1 RCAN3 RCN1 RCN2 RDH11 REEP3 REEP5 REEP6 REPIN1 REPS2 RER1 RERE REX1BD REXO2 RGCC RGL2 RGS1 RGS10 RGS2 RGS5 RHBDD2 RHEB RHOA RHOB RHOC RHOT2 RHOU RHPN2 RLN1 RNASE1 RNASE4 RNASEH2C RNASET2 RNF11 RNF141 RNF145 RNF181 RNF187 RNF213 RNF7 RNH1 RNPS1 ROMO1 RPL10 RPL10A RPL11 RPL12 RPL13 RPL13A RPL14 RPL15 RPL17 RPL18 RPL18A RPL19 RPL21 RPL22 RPL22L1 RPL23 RPL23A RPL24 RPL26 RPL27 RPL27A RPL28 RPL29 RPL3 RPL30 RPL31 RPL32 RPL34 RPL35 RPL35A RPL36 RPL36A RPL36AL RPL37 RPL37A RPL38 RPL39 RPL4 RPL41 RPL5 RPL6 RPL7 RPL7A RPL8 RPL9 RPLP0 RPLP1 RPLP2 RPN1 RPN2 RPS10 RPS11 RPS12 RPS13 RPS14 RPS15 RPS15A RPS16 RPS17 RPS18 RPS19 RPS19BP1 RPS2 RPS20 RPS21 RPS23 RPS24 RPS25 RPS26 RPS27 RPS27A RPS27L RPS28 RPS29 RPS3 RPS3A RPS4X RPS4Y1 RPS5 RPS6 RPS6KC1 RPS7 RPS8 RPS9 RPSA RRAS RRBP1 RSL1D1 RSRP1 RTL8C RTN3 RTN4 RTRAF S100A10 S100A11 S100A13 S100A2 S100A4 S100A6 S100A7 S100A8 S100A9 S100P SAA1 SAA2 SAP18 SAR1A SAR1B SARAF SAT1 SAT2 SC5D SCAMP2 SCAND1 SCARB2 SCCPDH SCD SCGB1A1 SCGB1D2 SCGB3A1 SCNN1A SCOC SCP2 SCUBE2 SDC1 SDC4 SDCBP SDF2L1 SDF4 SDHB SDHC SEC11A SEC11C SEC13 SEC14L2 SEC16A SEC22B SEC22C SEC23B SEC31A SEC61A1 SEC61B SEC61G SEC62 SEC63 SEL1L SELENBP1 SELENOF SELENOH SELENOK SELENOM SELENON SELENOP SELENOS SELENOT SELENOW SEM1 SEMA3C SERBP1 SERF2 SERHL2 SERINC1 SERINC2 SERINC3 SERINC5 SERP1 SERPINA1 SERPINB11 SERPINB6 SERPINE1 SERPINF1 SERPING1 SERTAD1 SESN1 SESN3 SET SETD7 SEZ6L2 SF1 SF3B1 SF3B2 SF3B5 SF3B6 SFN SFPQ SFRP2 SFRP4 SFT2D1 SGK1 SGSM3 SH2D1A SH3BGRL SH3BGRL3 SH3GLB2 SH3RF1 SH3YL1 SHC2 SHISA5 SHROOM1 SIDT2 SIL1 SIM2 SIRAL2 SIVA1 SKIC8 SKIL SKP1 SLC12A2 SLC14A1 SLC15A2 SLC1A5 SLC22A17 SLC22A23 SLC22A3 SLC25A1 SLC25A3 SLC25A37 SLC25A39 SLC25A4 SLC25A5 SLC25A6 SLC26A2 SLC26A4 SLC2A10 SLC2A12 SLC2A4RG SLC30A4 SLC35F2 SLC37A4 SLC38A10 SLC38A2 SLC39A10 SLC39A6 SLC39A7 SLC3A2 SLC44A4 SLC45A3 SLC4A4 SLC50A1 SLC7A8 SLIRP SLPI SMARCD2 SMCO4 SMDT1 SMIM14 SMIM22 SMIM26 SMIM7 SMPD1 SMS SMTN SND1 SNRNP200 SNRNP70 SNRPB SNRPC SNRPD1 SNRPD2 SNRPD3 SNRPE SNRPF SNRPG SNRPN SNU13 SNX1 SNX17 SNX3 SOAT1 SOCS2 SOCS3 SOD1 SOD2 SOD3 SON SORD SORL1 SOX9 SPARC SPARCL1 SPATC1L SPCS1 SPCS2 SPCS3 SPDEF SPG21 SPINT1 SPINT2 SPOCK1 SPON2 SPP1 SPSB3 SQSTM1 SREBF1 SREBF2 SRGN SRI SRM SRP14 SRP19 SRP9 SRPRA SRPRB SRRM2 SRSF11 SRSF2 SRSF3 SRSF5 SRSF6 SRSF7 SRSF9 SS18L2 SSB SSBP1 SSBP4 SSNA1 SSR1 SSR2 SSR3 SSR4 SSU72 ST13 ST14 ST6GAL1 ST6GALNAC1 STAP2 STARD10 STARD3NL STARD7 STAT1 STAT2 STAU2 STEAP1 STEAP2 STEAP4 STK25 STK39 STMN1 STMP1 STOM STOML2 STRAP STT3A STT3B STUB1 SUB1 SUMF2 SUMO1 SUMO2 SUMO3 SUN2 SUPT4H1 SURF1 SURF4 SVIP SYAP1 SYCE1L SYNGR2 SYNPO2 SYPL1 SYT7 SYTL1 SYVN1 TACSTD2 TADA3 TAF10 TAF1D TAGLN TAGLN2 TALDO1 TAMALIN TAP1 TAPBP TAX1BP1 TBCA TBCB TBL1XR1 TBX3 TCAP TCEA3 TCEAL3 TCEAL4 TCEAL9 TCF25 TCIM TCP1 TECR TEX264 TFF1 TFF3 TFG TFPI2 TFPT TGFB3 TGM2 TGM4 TGOLN2 THBS4 THOC7 THRAP3 THSD4 THYN1 TIMM10 TIMM13 TIMM17B TIMM8B TIMMDC1 TIMP1 TIMP2 TIMP3 TLE1 TLE5 TM4SF1 TM7SF2 TM9SF2 TM9SF3 TMA7 TMBIM1 TMBIM4 TMBIM6 TMC4 TMC5 TMCO1 TMED10 TMED2 TMED3 TMED4 TMED7 TMED9 TMEFF2 TMEM106C TMEM123 TMEM134 TMEM141 TMEM147 TMEM14B TMEM14C TMEM165 TMEM167A TMEM178A TMEM179B TMEM205 TMEM208 TMEM214 TMEM219 TMEM220 TMEM230 TMEM238 TMEM248 TMEM254 TMEM256 TMEM258 TMEM259 TMEM45B TMEM50A TMEM50B TMEM54 TMEM59 TMEM63A TMEM79 TMEM87A TMEM87B TMEM9 TMEM98 TMPRSS2 TMSB10 TMSB15A TMSB4X TMT1A TNFAIP2 TNFRSF12A TNFRSF14 TNFRSF19 TNFSF10 TNNC1 TNNI1 TNNT1 TOB1 TOMM20 TOMM22 TOMM7 TP53 TP53INP1 TPD52 TPI1 TPM1 TPM2 TPM3 TPM4 TPSAB1 TPSB2 TPT1 TRA2B TRAF4 TRAM1 TRAPPC1 TRAPPC2L TRAPPC4 TRAPPC6A TRIB1 TRIM22 TRIM28 TRIR TRMT112 TRPM4 TRPM8 TRPT1 TRPV6 TSC22D1 TSC22D3 TSEN34 TSLIG1 TSPAN1 TSPAN13 TSPAN3 TSPAN8 TSPO TSPYL1 TSTD1 TTC3 TTLL12 TUBA1A TUBA1B TUBA1C TUBA3D TUBB TUBB2A TUBB4B TUFM TUSC3 TXN TXN2 TXNDC17 TXNIP TXNL1 TXNL4A TXNRD2 TYMP TYROBP UAP1 UBA1 UBA52 UBB UBC UBD UBE2B UBE2D2 UBE2D3 UBE2E3 UBE2I UBE2J1 UBE2L3 UBE2L6 UBE2M UBE2N UBE2S UBE2V2 UBL5 UBXN1 UBXN6 UFC1 UFM1 UGDH UNC13B UPK3A UQCC2 UQCC3 UQCC5 UQCR10 UQCR11 UQCRB UQCRC1 UQCRC2 UQCRFS1 UQCRH UQCRQ URI1 USP22 UTRN UXT VAMP8 VAPA VCP VDAC1 VDAC2 VEGFA VEGFB VGLL3 VIM VIPR1 VKORC1 VMP1 VPS25 VPS28 VPS29 VPS51 VSIG2 VSTM2L VWA1 VWF WARS1 WBP11 WBP2 WDR1 WDR13 WDR6 WDR83OS WFDC2 WNT5A WSB1 WTAP XAB2 XAF1 XBP1 XRCC5 XRCC6 YBX1 YBX3 YIF1A YIPF1 YIPF3 YPEL3 YPEL5 YWHAB YWHAE YWHAQ YWHAZ ZC3H12A ZFAND5 ZFP36 ZFP36L1 ZFP36L2 ZFTRAF1 ZG16B ZKSCAN1 ZMPSTE24 ZNF207 ZNF217 ZNF511 ZNF532 ZNF593 ZNF664 ZNF706 ZNF761 ZNF827 ZNG1A ZNHIT1 ZYX
Column: 42003_2024_7161_MOESM6_ESM.xlsx-ST_genes_correlation-Spearman_correlation_analysis_of_SFRP4_and_all_other_genes_in_the_ST_data

Paper: PMC11543834 (part 2 of 2)
